Paper: PMC11955830
Source: Rummagene, which extracts columns of genes from supplementary tables. Genes are given as human symbols even where the study used another organism, and not in the table's order.

Column: v1.xml-Table_1-Substrate
Genes (11): CENPA, CENPB, DDB2, KLHL31, MORF4L1, MYL2, MYL3, MYL9, OLA1, PARP3, RCC1
